Gene lists read by software from the paper's tables and supplementary files (Rummagene). Names were converted to human gene symbols, whatever the organism studied; row order is not kept.

Genes (26): DR1, FLAD1, SLC50A1, PMVK, CCDC18, EVI5, EFNA1, CKS1B, BCAR3, ZBTB7B, ADAM15, EFNA4, SHC1, FNBP1L, EFNA3, DCST2, KCNN3, TMED5, LENEP, RPL5, EFNA4-EFNA3, MTF2, PYGO2, DCST1, DIPK1A, PBXIP1
Column: 41531_2025_933_MOESM1_ESM.pdf-4-Unnamed_3; 41531_2025_933_MOESM1_ESM.pdf-4-Unnamed_4

Genes (21): DCST1, TRIM46, SCAMP3, EFNA3, DPM3, ADAR, CLK2, EFNA4-EFNA3, ADAM15, HCN3, MTX1, MUC1, KRTCAP2, EFNA1, THBS3, GBA1, EFNA4, PKLR, SLC50A1, DCST2, ENTREP3
Column: 41531_2025_933_MOESM1_ESM.pdf-5-DPM3; 41531_2025_933_MOESM1_ESM.pdf-5-ENSG00000179085

Genes (31): DPM3, LENEP, ASH1L, ADAM15, EFNA4-EFNA3, FDPS, ENTREP3, GBA1, CKS1B, SLC50A1, PMVK, MTX1, PKLR, HCN3, THBS3, FLAD1, KRTCAP2, ZBTB7B, MUC1, EFNA4, SHC1, SCAMP3, EFNA3, PYGO2, TRIM46, EFNA1, PBXIP1, KCNN3, CLK2, RUSC1, DCST1
Column: 41531_2025_933_MOESM1_ESM.pdf-6-FDPS; 41531_2025_933_MOESM1_ESM.pdf-6-ENSG00000160752

Genes (33): FLAD1, FCGR3A, EFNA1, YY1AP1, CKS1B, PYGO2, SCAMP3, ZBTB7B, PMVK, HSPA6, PBXIP1, KRTCAP2, ASH1L, MTX1, HCN3, RUSC1, GBA1, FDPS, THBS3, MSTO1, DPM3, FCGR3B, TRIM46, PKLR, ENTREP3, DAP3, FCGR2A, SLC50A1, LENEP, FCGR2C, CLK2, SHC1, MUC1
Column: 41531_2025_933_MOESM1_ESM.pdf-7-DCST2

Genes (32): DPM3, MSTO1, LENEP, ENTREP3, GBA1, ZBTB7B, KRTCAP2, FDPS, FCGR2A, SLC50A1, FLAD1, FCGR3B, PYGO2, HCN3, SHC1, SCAMP3, FCGR3A, HSPA6, PBXIP1, CLK2, MTX1, PKLR, YY1AP1, ASH1L, THBS3, MUC1, EFNA1, PMVK, CKS1B, RUSC1, TRIM46, DAP3
Column: 41531_2025_933_MOESM1_ESM.pdf-7-ENSG00000163354

Genes (30): FCGR2B, TOMM40L, DUSP12, DNM3, PCP4L1, SLC41A1, NDUFS2, FCER1G, BLACAT1, CDK18, FCRLA, SDHC, PM20D1, SLC26A9, ATF6, PRRC2C, FCRLB, LEMD1, ELK4, MPZ, METTL13, SLC45A3, MYOCOS, VAMP4, NR1I3, NUCKS1, RAB29, MYOC, SLC60A1, APOA2
Column: 41531_2025_933_MOESM1_ESM.pdf-8-CFAP126; 41531_2025_933_MOESM1_ESM.pdf-8-ENSG00000188931

Genes (22): CDC42BPA, PSEN2, ELK4, CDK18, LEMD1, NUCKS1, RAB29, BLACAT1, ITPKB, MSGN1, KCNS3, PARP1, MAP10, PM20D1, SLC60A1, SMC6, SLC45A3, SLC26A9, SIPA1L2, SLC41A1, STUM, COQ8A
Column: 41531_2025_933_MOESM1_ESM.pdf-9-SLC45A3; 41531_2025_933_MOESM1_ESM.pdf-9-ENSG00000158715

Genes (35): AAK1, NFU1, ZNF892, TOGARAM2, PEX13, GMCL1, SPAST, CCT4, TRMT61B, WDR43, PROM2, NLRC4, YIPF4, DPY30, TTC27, SPDYA, PUS10, PPP1CB, CLIP4, ALK, XPO1, FAM161A, SLC30A6, KCNIP3, USP34, PLB1, GFPT1, DEMA1, BIRC6, COMMD1, MEMO1, PCARE, ANXA4, SANBR, ANTXR1
Column: 41531_2025_933_MOESM1_ESM.pdf-10-GEN1; 41531_2025_933_MOESM1_ESM.pdf-10-ENSG00000178295

Genes (28): RFX8, IL1R2, CCNT2, SLC38A11, PLA2R1, ITGB6, TMEM163, MRPS5, ACMSD, RBMS1, IL36R, CREG2, TRIM43B, MGAT5, TRIM43, CSRNP3, ZNF514, FAHD2A, MAP3K19, STK39, MAP4K4, RAB3GAP1, TEKT4, SCN3A, MAL, CERS6, IL1R1, SCN2A
Column: 41531_2025_933_MOESM1_ESM.pdf-11-ZNF2; 41531_2025_933_MOESM1_ESM.pdf-11-ENSG00000275111

Genes (33): DALRD3, CCDC71, USP19, NDUFAF3, UCN2, CIMIP7, IP6K2, UQCRC1, SATB1, ZCWPW2, IMPDH2, TMA7, SLC26A6, ARIH2, NCKIPSD, SLC25A20, TREX1, RBMS3, QARS1, PRKAR2A, CCDC51, ATRIP, LAMB2, WDR6, CELSR3, TMEM89, COL7A1, SHISA5, P4HTM, KLHDC8B, PFKFB4, QRICH1, PLXNB1
Column: 41531_2025_933_MOESM1_ESM.pdf-12-TBC1D5; 41531_2025_933_MOESM1_ESM.pdf-12-ENSG00000131374

Genes (34): GPR171, MIX23, AADAC, GPX1, MAP4, P2RY14, PARP14, DTX3L, IGSF10, ZNF589, KPNA1, SLC49A4, CAMP, SPINK8, MED12L, C3orf62, RHOA, P2RY12, NME6, IHO1, CDC25A, FAM162A, SUCNR1, WDR5B, CSTA, CD86, HSPBAP1, PARP9, P2RY13, MBNL1, CASR, GPR87, USP4, PARP15
Column: 41531_2025_933_MOESM1_ESM.pdf-13-FBXW12; 41531_2025_933_MOESM1_ESM.pdf-13-ENSG00000164049

Genes (34): P2RY14, P2RY12, MFN1, NMD3, ZNF639, CPLX1, GPR171, GNB4, ATP11B, MCF2L2, B3GNT5, RNF212, DCUN1D1, IDUA, CLRN1, MCCC1, FGFRL1, KCNMB2, B3GALNT1, ZMAT3, P2RY13, TMEM175, KCNMB3, GAK, LAMP3, PIK3CA, SLC26A1, MED12L, SPTSSB, GPR87, DGKQ, IGSF10, OTOL1, PPM1L
Column: 41531_2025_933_MOESM1_ESM.pdf-14-AADACL2; 41531_2025_933_MOESM1_ESM.pdf-14-ENSG00000197953

Genes (29): DCAF16, CTBP1, FAM184B, DGKQ, NCAPG, CD38, FBXL5, LCORL, ATP5ME, TMEM271, FGFRL1, PDE6B, GAK, SLC49A3, TMEM175, PCGF3, RNF212, FGFBP2, SLC26A1, IDUA, CC2D2A, BST1, PROM1, ZBED11, C1QTNF7, CPLX1, SPON2, FGFBP1, MYL5
Column: 41531_2025_933_MOESM1_ESM.pdf-15-PCGF3; 41531_2025_933_MOESM1_ESM.pdf-15-ENSG00000185619

Genes (15): NUP54, FAM47E-STBD1, NAAA, CXCL10, ART3, STBD1, SHROOM3, LAP3, CXCL11, SDAD1, CXCL9, FAM47E, SCARB2, PPEF2, CCDC158
Column: 41531_2025_933_MOESM1_ESM.pdf-16-MED28; 41531_2025_933_MOESM1_ESM.pdf-16-ENSG00000118579

Genes (27): ELOVL7, SPZ1, CLCN3, F2RL2, CXCL11, ZFYVE16, SMIM15, MMRN1, HPF1, FAM151B, SERINC5, NEK1, CXCL10, CCSER1, MSH3, SV2C, DHFR, SDAD1, CXCL9, SNCA, NDUFAF2, CAMK2D, ERCC8, IQGAP2, ANKRD34B, DEPDC1B, ANK2
Column: 41531_2025_933_MOESM1_ESM.pdf-17-SHROOM3; 41531_2025_933_MOESM1_ESM.pdf-17-ENSG00000138771

Genes (34): H3C10, DDX46, TXNDC15, H3C12, H2AC14, PAM, H2AC16, H4C12, H2BC17, GIN1, H4C13, H1-5, SEC24A, SAR1B, OR2B2, PCBD2, MACIR, PITX1, PPIP5K2, CAMLG, C5orf24, H2AC15, JADE2, UBE2B, XTBD1, H2BC14, H2BC13, H4C11, CATSPER3, CDKL3, H2BC15, H3C11, H2AC17, H2AC13
Column: 41531_2025_933_MOESM1_ESM.pdf-18-THBS4; 41531_2025_933_MOESM1_ESM.pdf-18-ENSG00000113296

Genes (35): HLA-F, RPP21, RNF39, TRIM26, H4C9, H2AC11, POLR1H, OR2H2, OR10C1, H2BC12, TRIM15, MOG, H2AC12, GABBR1, UBD, OR2B8, H2BC11, OR11A1, TRIM39-RPP21, TRIM39, OR2H1, OR2B6, PRSS16, HLA-A, HLA-G, TRIM31, ZFP57, TRIM10, ZNF391, TRIM40, POM121L2, PPP1R11, MAS1L, ZNF165, OR2I1
Column: 41531_2025_933_MOESM1_ESM.pdf-19-ZNF184; 41531_2025_933_MOESM1_ESM.pdf-19-ENSG00000096654

Genes (34): OR2W1, GTF2H4, TUBB, FLOT1, IER3, NRM, ATAT1, MUC22, HLA-E, GNL1, ZNF311, OR2J1, MUCL3, OR12D1, SFTA2, MUC21, OR12D3, MRPS18B, OR14J1, TRIM27, PPP1R10, MDC1, OR12D2, C6orf136, ABCF1, VARS2, C6orf15, OR2J2, DDR1, PRR3, OR2J3, PPP1R18, OR2B3, DHX16
Column: 41531_2025_933_MOESM1_ESM.pdf-20-OR5V1

Genes (33): TUBB, HLA-E, OR2B3, ZNF311, TRIM27, SFTA2, OR2J1, OR2J3, GTF2H4, PPP1R18, OR12D3, OR12D2, NRM, MDC1, DDR1, MRPS18B, MUC22, ABCF1, DHX16, C6orf15, PPP1R10, OR2J2, OR14J1, OR2W1, FLOT1, MUC21, IER3, PRR3, GNL1, VARS2, MUCL3, C6orf136, ATAT1
Column: 41531_2025_933_MOESM1_ESM.pdf-20-ENSG00000243729

Genes (32): ZSCAN26, PRRC2A, HLA-C, POU5F1, SCAND3, ZKSCAN4, ATP6V1G2, ZSCAN23, ZSCAN9, TNF, PGBD1, NCR3, GPX5, AIF1, ZKSCAN3, LST1, LTB, TCF19, MICB, GPX6, MCCD1, NKAPL, CDSN, PSORS1C2, LTA, MICA, CCHCR1, HLA-B, DDX39B, ZSCAN31, ZSCAN12, NFKBIL1
Column: 41531_2025_933_MOESM1_ESM.pdf-21-PSORS1C1; 41531_2025_933_MOESM1_ESM.pdf-21-ENSG00000204540

Genes (32): SLC44A4, ZKSCAN8, SAPCD1, HSPA1L, DDAH2, NEU1, HSPA1A, LY6G6D, VWA7, LSM2, VARS1, MSH5, ZSCAN16, C6orf47, OR2B8, OR2B2, APOM, LY6G5B, OR2B6, LY6G5C, CLIC1, HSPA1B, LY6G6F, EHMT2, MPIG6B, GPANK1, CSNK2B, ZNF165, LY6G6C, BAG6, ABHD16A, LY6G6F-LY6G6D
Column: 41531_2025_933_MOESM1_ESM.pdf-22-ENSG00000291302; 41531_2025_933_MOESM1_ESM.pdf-22-ENSG00000291302_1

Genes (31): SKIC2, H3C10, FKBPL, H2AC13, H2AC16, EGFL8, PPT2, ATF6B, H4C11, CYP21A2, H2AC14, NELFE, H4C13, C2, ZBTB12, H3C12, WHR1, C4A, H1-5, H4C12, TNXB, H2BC14, H2AC17, C4B, H2BC13, PRRT1, DXO, H2AC15, CFB, H3C11, H2BC15
Column: 41531_2025_933_MOESM1_ESM.pdf-23-H2BC17; 41531_2025_933_MOESM1_ESM.pdf-23-ENSG00000274641

Genes (33): AGER, POM121L2, TAP2, HLA-DMA, HLA-DQB2, H4C9, PRSS16, NOTCH4, HLA-DQA1, BRD2, HLA-DRB1, ABT1, H2BC11, RNF5, TSBP1, PSMB9, TAP1, H2BC12, H2AC11, HLA-DRA, HLA-DRB5, BTNL2, PSMB8, HLA-DMB, ZNF184, ZNF322, ZNF391, HLA-DOB, GPSM3, HLA-DQA2, H2AC12, HLA-DQB1, PBX2
Column: 41531_2025_933_MOESM1_ESM.pdf-24-AGPAT1; 41531_2025_933_MOESM1_ESM.pdf-24-ENSG00000204310

Genes (34): H3C4, H4C1, BTN3A3, H1-2, H2BC10, H3C6, H1-4, H3C7, H1-6, H4C5, BTN1A1, H2BC3, H3C2, H4C3, H2BC6, H3C3, HFE, H3C8, BTN2A2, H4C8, H2AC8, BTN3A2, H2AC4, BTN2A1, H1-3, H2AC7, H4C7, H2BC4, H4C2, H2BC5, H2BC9, H2AC6, H4C4, BTN3A1
Column: 41531_2025_933_MOESM1_ESM.pdf-25-HMGN4

Genes (33): BTN2A2, H2AC4, H3C7, H3C4, H2BC5, BTN3A1, H1-2, H2BC3, H1-3, H2BC9, H4C4, BTN1A1, H3C8, HFE, H3C2, BTN3A3, BTN3A2, H4C3, H1-6, H2BC6, H2AC8, H2BC10, BTN2A1, H2AC6, H3C6, H4C1, H4C5, H4C7, H2BC4, H2AC7, H1-4, H3C3, H4C8
Column: 41531_2025_933_MOESM1_ESM.pdf-25-ENSG00000182952

Genes (33): FYN, TSBP1, TAAR1, HLA-DQB1, TAP1, HLA-DQB2, TAAR5, HLA-DOB, VNN1, TUBE1, HLA-DRB5, VNN2, TAAR6, TRIM38, TAP2, HLA-DRB1, CCN6, PSMB8, TAAR8, RPS12, SLC18B1, BTNL2, SLC17A2, HLA-DRA, PSMB9, RIMS1, H1-1, HLA-DQA1, HLA-DQA2, TRAF3IP2, LAMA4, TAAR2, FAM229B
Column: 41531_2025_933_MOESM1_ESM.pdf-26-H3C1; 41531_2025_933_MOESM1_ESM.pdf-26-ENSG00000275714

Genes (32): KLHL7, GUSB, GATA4, ZNF705D, DEFB136, RABGEF1, DEFB130B, USP17L7, USP17L2, STX7, DEFB135, FDFT1, NUP42, TMEM248, SBDS, TRA2A, IGF2BP3, TPST1, CTSB, BLK, MICU3, HYCC1, TYW1, NEIL2, KCTD7, ASL, MALSU1, GPNMB, CRCP, FGF20, VKORC1L1, DEFB134
Column: 41531_2025_933_MOESM1_ESM.pdf-27-TAAR9; 41531_2025_933_MOESM1_ESM.pdf-27-ENSG00000237110

Genes (32): NOLC1, ELOVL3, PIWIL2, PPP3CC, PITX3, EGR3, BIN3, UBAP2, DCAF12, ADAMTSL1, PSD, PPRC1, UBAP1, ANKRD18B, PDLIM2, C8orf58, NFKB2, NUDT2, SH3GL2, GBF1, LDB1, UBE2R2, FAM171A1, PEBP4, ITGA8, SLC39A14, MINDY3, KIF24, CCAR2, CNTLN, SORBS3, PRSS3
Column: 41531_2025_933_MOESM1_ESM.pdf-28-MSR1; 41531_2025_933_MOESM1_ESM.pdf-28-ENSG00000038945

Genes (29): DLG2, SPATA19, SEC23IP, JAM3, CTR9, SUFU, IRAG1, LYVE1, BAG3, CUEDC2, C10orf95, HPS6, TRIM8, INPP5F, EIF4G2, ACTR1A, RGS10, ZBED5, TIAL1, ARMH3, ARL3, MCMBP, ADM, SBF2, AMPD3, GRK5, IGSF9B, RNF141, SLC68A1
Column: 41531_2025_933_MOESM1_ESM.pdf-29-FBXL15; 41531_2025_933_MOESM1_ESM.pdf-29-ENSG00000107872

Genes (12): LRRK2, REDIC1, FGD4, SLC2A13, MUC19, BICD1, SLC38A1, CNTN1, SCAF11, PDZRN4, VPS26B, ARID2
Column: 41531_2025_933_MOESM1_ESM.pdf-30-NCAPD3; 41531_2025_933_MOESM1_ESM.pdf-30-ENSG00000151503

Genes (35): PGAM5, HIP1R, SPRYD7, EBPL, P2RX2, HCAR2, ABCB9, MBNL2, ARL6IP4, VPS37B, HCAR1, KPNA3, HCAR3, ANKLE2, FNDC3A, ARL11, GALNT9, KCNRG, POLE, LRCOL1, KNTC1, CAB39L, DENR, TRIM13, FBRSL1, PITPNM2, PHF11, CDADC1, OGFOD2, PXMP2, GOLGA3, SETDB2, CCDC62, RCBTB1, MLNR
Column: 41531_2025_933_MOESM1_ESM.pdf-31-SLC38A2; 41531_2025_933_MOESM1_ESM.pdf-31-ENSG00000134294

Genes (35): YLPM1, PROX2, LGALS3, LTBP2, OXGR1, SAMD4A, TMED10, SLC25A21, VRTN, SYNDIG1L, KCNK10, FCF1, TRPM7, DLGAP5, NPC2, AREL1, GCH1, FOXA1, DLST, PGF, WDHD1, GPR65, NEK9, ISCA2, SOCS4, FBXO34, EIF2B2, TTC6, RPS6KL1, MIPOL1, GALC, ZC2HC1C, MLH3, MAPK1IP1L, ACYP1
Column: 41531_2025_933_MOESM1_ESM.pdf-32-RAP2A; 41531_2025_933_MOESM1_ESM.pdf-32-ENSG00000125249

Genes (35): ATXN2L, AP4E1, NFATC2IP, LAT, TMC5, SETD1A, GABPB1, ATP2A1, SULT1A1, EIF3C, CLEC19A, VPS35L, TUFM, SULT1A2, NPIPB8, VPS13C, SYT17, ATP8B4, SH2B1, CD19, NUPR1, SLC27A2, SPNS1, RABEP2, USP8, COQ7, GDE1, ITPRIPL2, TMC7, HDC, NPIPB9, LOC128092252, SPPL2A, CCP110, SGF29
Column: 41531_2025_933_MOESM1_ESM.pdf-33-USP50; 41531_2025_933_MOESM1_ESM.pdf-33-ENSG00000170236

Genes (33): SNX20, PRSS36, FBXL19, FBRS, TRIM72, FUS, ZNF668, KAT8, PRR14, RNF40, SRCAP, PRSS8, TMEM265, HSD3B7, ZNF629, TOX3, STX4, CFAP119, NOD2, PHKG2, ITGAM, PYDC1, PRSS53, ZNF689, CYLD, CTF1, VKORC1, ZNF646, PYCARD, NKD1, BCKDK, STX1B, BCL7C
Column: 41531_2025_933_MOESM1_ESM.pdf-34-ORAI3; 41531_2025_933_MOESM1_ESM.pdf-34-ENSG00000175938

Genes (31): TNFSF12, TMEM102, ZBTB4, ATP1B2, CD68, ACAP1, KCTD11, SHBG, TNFSF12-TNFSF13, POLR2A, SPEM2, TNFSF13, TMEM256, FGF11, FXR2, EIF4A1, GPS2, SPEM3, CHRNB1, SAT2, NLGN2, SOX15, NEURL4, SPEM1, TNK1, SLC35G6, MPDU1, SENP3, PLSCR3, CHD9, TMEM95
Column: 41531_2025_933_MOESM1_ESM.pdf-35-CHD9NB; 41531_2025_933_MOESM1_ESM.pdf-35-ENSG00000277639

Genes (31): SLC2A4, CLEC10A, ASGR1, DNAH2, WRAP53, ASGR2, RNF227, BCL6B, KDM6B, TRAPPC1, RNASEK, ELP5, NAA38, SLC16A11, YBX2, ACADVL, CLDN7, CHD3, PHF23, DVL2, CTDNEP1, DLG4, CNTROB, EFNB3, BACC1, TMEM88, KCNAB3, GABARAP, TP53, SLC16A13, CYB5D1
Column: 41531_2025_933_MOESM1_ESM.pdf-36-EIF5A; 41531_2025_933_MOESM1_ESM.pdf-36-ENSG00000132507

Genes (32): NCOR1, ZSWIM7, TBC1D26, BORCS6, RPL26, TMEM107, ZNF287, VAMP2, UBB, LRRC75A, ZNF286A, ARHGEF15, PFAS, ALOX12B, HES7, ODF4, NDEL1, GUCY2D, CTC1, RANGRF, SLC25A35, ALOXE3, PER1, RNF222, CENPV, AURKB, KRABD2, PIGL, ALOX15B, TTC19, ADORA2B, TRPV2
Column: 41531_2025_933_MOESM1_ESM.pdf-37-ALOX12; 41531_2025_933_MOESM1_ESM.pdf-37-ENSG00000108839

Genes (35): RETREG3, STAT3, STAT5A, CNTNAP1, BECN1, TUBG1, TUBG2, SYNRG, TBC1D3F, RAMP2, PLEKHH3, HNF1B, DUSP14, ZNF624, CAVIN1, COA3, VPS25, STAT5B, ATP6V0A1, TADA2A, COASY, WNK4, TBC1D3L, PSME3, EZH1, NAGLU, HSD17B1, TBC1D3K, TBC1D3, MLX, PSMC3IP, CNTD1, DDX52, AOC2, CCR10
Column: 41531_2025_933_MOESM1_ESM.pdf-38-TRIM16

Genes (33): COASY, EZH1, HNF1B, RETREG3, TADA2A, CCR10, BECN1, TBC1D3L, STAT5B, WNK4, PSMC3IP, AOC2, STAT5A, MLX, STAT3, TUBG2, DUSP14, CNTD1, PLEKHH3, HSD17B1, CNTNAP1, SYNRG, DDX52, ATP6V0A1, RAMP2, CAVIN1, VPS25, PSME3, TUBG1, ZNF624, NAGLU, COA3, TBC1D3K
Column: 41531_2025_933_MOESM1_ESM.pdf-38-ENSG00000221926

Genes (18): PLEKHM1, RAB5C, ARHGAP27, RPRML, MAPT, ARL17A, CRHR1, LINC02210-CRHR1, WNT9B, GOSR2, G6PC1, GHDC, NSF, WNT3, LRRC37A2, KCNH4, SPPL2C, HCRT
Column: 41531_2025_933_MOESM1_ESM.pdf-39-AOC3; 41531_2025_933_MOESM1_ESM.pdf-39-ENSG00000131471

Genes (32): GOSR2, TK1, AFMID, NSF, WNT3, IL40, RIT2, SYT4, WNT9B, TMC8, DNAH17, SPPL2B, MED13, NOL4, BRIP1, ASXL3, ARL17A, TMC6, CYTH1, TMEM235, SOCS3, SYNGR2, TNRC6C, CCDC178, RPRML, PGS1, NACA2, LRRC37A2, EFCAB3, INTS2, LSM7, BIRC5
Column: 41531_2025_933_MOESM1_ESM.pdf-40-RPRML; 41531_2025_933_MOESM1_ESM.pdf-40-ENSG00000179673

Genes (34): AP3D1, GNRH2, ITPA, LZTS3, IZUMO4, MOB3A, GADD45B, JSRP1, MCM8, TRMT6, DDRGK1, LMNB2, AVP, FASTKD5, MKNK2, GNG7, DNAAF9, LRRN4, CRLS1, SLC4A11, PLEKHJ1, AMH, DOT1L, PTPRA, FERMT1, TIMM13, PEAK3, MRPS26, OAZ1, OXT, ATRN, LINGO3, UBOX5, SF3A2
Column: 41531_2025_933_MOESM1_ESM.pdf-41-TMPRSS9; 41531_2025_933_MOESM1_ESM.pdf-41-ENSG00000178297

Genes (34): TEF, PHF5A, EP300, SHLD1, MAPK11, XRCC6, XPNPEP3, RBX1, NCOA3, VPS26C, PMM1, POLR3H, SLC25A17, L3MBTL2, PLXNB2, TOB2, CSDC2, DYRK1A, DENND6B, ZC3H7B, KCNJ6, CHADL, DNAJB7, IGSF5, SULF2, DSCAM, RANGAP1, SBF1, PCP4, ACO2, PPP6R2, TTC3, DESI1, ST13
Column: 41531_2025_933_MOESM1_ESM.pdf-42-CHGB; 41531_2025_933_MOESM1_ESM.pdf-42-ENSG00000089199

Genes (21): HDAC10, MOV10L1, CIMAP1B, SYCE3, ADM2, NCAPH2, TYMP, SELENOO, MAPK8IP2, LMF2, CHKB, TTLL8, MIOX, MLC1, ARSA, TRABD, TUBGCP6, KLHDC7B, CPT1B, PANX2, SCO2
Column: 41531_2025_933_MOESM1_ESM.pdf-43-MAPK12; 41531_2025_933_MOESM1_ESM.pdf-43-ENSG00000188130

Paper: PMC12003903
